Gene lists read by software from the paper's tables and supplementary files (Rummagene). Names were converted to human gene symbols, whatever the organism studied; row order is not kept.

Genes (72): ACSL1, ARID3A, C9orf72, CAMP, CDA, CEACAM1, CFLAR, CLEC4E, CLIC1, CSTA, CTSG, DENND3, DUSP1, DYSF, EDA, FADD, FAM194C, FCAR, FPR1, FXR1, GBA1, GBE1, HSDL2, IL13RA1, IRAK3, JTB, KCNJ2, KLHL21, LCN2, LILRA5, LRG1, LY96, LYN, MCEMP1, MFN2, MMP9, OSBPL8, PELI1, PFKFB3, PGLYRP1, PGM2, PHKA2, PPP1R15A, PROKR1, PURA, QTGAL, RALB, ROCK2, ROPN1L, RPL9, RTN3, RXRA, S100A12, S100P, SETD3, SLC35A4, SLC35E3, SLC39A1, SLC49A4, SORL1, SSH2, STYXL1, SYK, TALDO1, TDRD1, TEF, TES, TLR5, WDFY2, XPO7, ZNF281, ZNF438
Column: peerj-12-18135-s001.docx-0-Gene_name

Paper: PMC11438437
